Paper: PMC8748689 (part 6 of 9)
Gene lists read by software from the paper's tables and supplementary files (Rummagene). Names were converted to human gene symbols, whatever the organism studied; row order is not kept.

Column: 41467_2021_27651_MOESM5_ESM.xlsx-Supplementary_Data_2-Unnamed_42
Caption: correlation of their expression level with the ESTIMATE immune infiltration score (absolute correlation ≥ 0.**2**)  Supplementary Data 2
Genes (848): PDPK1, VCL, NUF2, CD55, SIVA1, STING1, SPP1, IDO1, ETS2, TP53, AIMP1, ARPC2, NFATC1, ILF3, RINT1, TNRC6B, ULK2, LGALS3BP, IKBKG, HLA-DOA, TPR, CD4, PRDM1, ISLR, JAK3, PSMD13, BLNK, IFNG, ATXN1, PIK3R1, AOC3, IFITM3, MATR3, HIP1R, CUL5, CD8A, ARHGEF4, MED20, CCDC8, OLA1, RCC1, PIP4K2B, CBLB, ACTR6, SLC1A5, SEC24B, OFD1, BTRC, FBL, TRAPPC2L, PPIB, GTF3C3, USP22, EPHB4, HDAC3, CSNK2A2, DNAJB1, ISG15, SUPT5H, CD38, CEP152, TUBB6, AP1B1, GJA1, RELA, CXCL10, TPM1, ARRB2, TRAPPC2, STAG2, TXN, CEACAM21, TOMM22, IL3RA, WIPF1, ZDHHC17, ACTB, CCR7, LGMN, MAP3K7, VAV3, KNTC1, CKMT1B, PIK3R2, MIF, WDR4, EEF1D, CALD1, RPS2, TNF, TNFSF13B, RPS17, LILRB2, TLR3, KLRK1, ATP6V1B2, DHX35, FCGRT, SUPT16H, PPARG, FSCN1, POLR2L, COPZ2, NUP214, GATA3, TEC, CSF2RB, KCNJ8, VEGFA, HBA1, SLC2A4, CD28, ST3GAL4, PDS5A, TOP2B, B2M, NFATC2, IRF9, CD68, E2F1, NR2F2, LCP2, PINX1, MYO5A, RFXAP, RFC3, PTGS2, EXOC7, MYO10, NT5E, IL7R, YY1, STAM2, RAE1, CDC25A, WASF2, ILK, USHBP1, FLNA, HLA-B, ADRB2, CD81, ATF2, HLA-DQA1, CLASP1, RAB8A, CD1C, CCR2, IRF4, CALR, TAP1, CCL19, HMOX1, ITPRIPL1, CSDE1, GSPT1, SDF4, CD3G, CD79A, PLS3, BCL6, IRF8, CREB3, PDCD1, WDR48, LCP1, SNRPA1, SH3KBP1, SLAMF1, POMC, IL9R, DCTN4, FLNC, CD1B, FOXP3, BIN2, NUDC, HSPD1, NSDHL, VWF, SERBP1, KIF5B, DOK1, PPIF, PRKCE, SAMD9L, SEC61B, LGALS3, LRRK2, SP100, HLA-DMA, PIP4K2A, SH3GLB1, FLNB, DYNC1LI2, F8, FASLG, VHL, PXN, IRF2BP1, PSMB8, GSK3B, PCK1, LRRC59, TIRAP, RPN1, GRPEL1, SGK1, CAMKK2, WDR1, RPL17, IRF1, PAXIP1, PSMB3, CENPE, CD80, IFI6, PGLS, IRAK1, FBXW11, POM121, SNRNP200, AP2A1, UFSP2, CLU, ACTG1, EIF4A2, TUBA1C, RIGI, FN1, TGFA, GFPT1, PDK1, CYC1, GTF2I, SOCS3, IRF3, TKT, CTSS, TBP, PES1, RASSF5, RPTOR, SRF, VPS52, HUWE1, HEATR6, GCNT2, STAT5A, RXRB, HLA-DOB, KDR, RPS19, HLA-G, FCGR2C, THOC5, HCK, IL2, VDAC1, ARHGAP25, JUNB, UBC, GSTK1, SLC39A11, NEK4, TNPO2, FABP5, SEC31A, SPTA1, NCBP1, CSE1L, PSMA7, PARP14, FOXO3, FAF2, H3C4, KPNB1, MSH2, PSMA6, EFNB1, U2AF2, BATF2, CD82, PIM1, VPS54, TEK, DYNC2H1, IL2RG, LAT, NLE1, COL14A1, H4C8, CASP8, HLA-DRB1, NDRG1, HSPB1, NONO, CXCR4, SAR1A, DOCK1, UBD, FLT3, SMURF1, CDKN1A, VAMP4, PSMD9, ATP1A3, ITK, CSNK2A1, PIP5K1A, MYC, STAT6, DTL, CD33, TUFM, ERAP1, GOLGA1, LIG4, ADAP2, RFC5, CDC5L, AKR7A2, SPTBN2, IKBKE, RNF170, HIF1A, SATB1, KIR2DS4, DCTPP1, SRD5A3, UBA2, EFNB2, FOXL1, YBX1, TSN, MCM2, GAB2, EXOC5, A2M, PFN2, TNPO1, JUP, GOLGA4, DDX6, EIF3G, CEP135, NUP43, RAB5IF, RANGAP1, RPGRIP1L, TPM3, CTSD, PATZ1, PYGL, ESR1, WASL, CD79B, VARS1, PSMA4, HELLS, TBX21, LMNA, ITGA8, DRG1, TNFRSF14, TLN1, RPL36, PML, DLG4, NUP107, SCARA3, CUL4B, KLHDC10, BIN3, TMED9, PSMB7, IL2RA, BRIP1, ERGIC3, DHCR24, TFDP1, PARP2, KPNA5, HOMER2, IFIT3, PSMD10, RER1, TSC22D1, GTF3C2, RBL1, HSPA4L, CD5, GATA1, TPP2, THOC2, CCR5, PSME4, GMPPB, SERPINA1, SCARB1, DAPP1, UNK, MYB, IFNGR1, ARRB1, ANXA1, KBTBD7, NUDT21, UBE3A, TP53BP1, PSPC1, GOSR1, PLCB2, NCKAP1L, PTPN22, KIR2DL1, AXL, KLRC2, ATP6V0A1, SYNJ1, PTPRCAP, CEBPA, FYCO1, CHEK2, STAT3, EP300, GBP1, PRKCD, LCK, RCC2, EIF3F, VPS35, AASDHPPT, MPG, HLA-DPA1, PRKCQ, INTS2, CD93, DAD1, PON2, GABRE, POLR1B, CRK, KIR3DL1, FATE1, VIM, DNAJA2, LGALS1, CDK5RAP3, PTP4A3, CARD11, IGF2BP1, IPO4, JAK1, RPLP0, TRIP6, PSMA3, RPS20, HLA-C, CAPZA1, HSPA1B, WDR45, NFKB1, RAB41, ARF6, NPHP1, SPI1, OCRL, HDAC6, CD1A, BCAP31, GNAI2, KLRC4, CFL1, PDIA6, RPS12, XRCC6, RPL27A, HSD3B7, MMS19, RPS9, WDR11, MYCN, RPS5, ELAVL1, HSPE1, EIF1AX, TYROBP, UBA52, HNRNPF, GTF2F1, ARPC4, FAS, GATA2, FLT1, ATIC, ZNF146, CTSC, CTNNB1, AP2S1, TREM2, TAP2, RPS8, SCFD1, SIN3A, DDX51, PFKL, CSF1, KLRD1, MYO19, ACTR3, BATF, LGALS9, IL1R1, RAP1A, CD59, EIF3I, RAC1, IL2RB, PDCD1LG2, DDX11, HLA-DQB1, GOLGA5, NUP210, OSMR, YES1, CD1D, EIF2S1, EFTUD2, CAPZA2, AHCTF1, SPTBN4, PDIA3, CALU, EIF4A1, NOTCH1, MR1, ATAD2, NSD2, IFNGR2, EPS8, GTF2E2, AKR1B1, CYB5B, LRPPRC, CREBBP, PSMC1, DOK2, USF1, GRAP2, MAD2L1, SOD2, PLCG2, LILRA1, CAV1, JUN, CYFIP1, RNGTT, PLEK, BUB1B, CD63, IFITM1, HLA-F, RFX1, ARV1, CLIC1, KLRC1, DDX55, LAIR1, HERPUD1, POLR2H, ETF1, RPS10, HLA-E, APC, APOE, HNRNPUL1, IL10, CTSZ, SPN, EGR1, LYL1, CDC42, IKZF1, TNFRSF1B, TRAPPC10, PTPN6, FLOT1, NME2, TLR9, SKAP1, RPL11, NRAS, FCGR2A, CCR1, WDFY3, INSR, BCL10, EGFR, SP3, PDGFRB, COG6, CUL2, AREG, FGFR3, EPOR, XPO4, MYO1C, ARFGEF2, TNFRSF1A, RPS29, UACA, CLN3, PTPRC, IFI16, PAN2, MYL6, NUP205, KATNB1, TRAT1, NFKBIA, BYSL, TCTN2, APPBP2, NEK9, HSPA1A, VDR, IL12RB1, TAPBP, HNRNPAB, DISC1, PTCH1, PRKACA, EPB41, KCNMA1, KCTD12, TRAPPC6B, MYH9, STAM, RAB5C, BTK, CCNE2, CUL7, RASA1, CPSF6, XRN1, GLUL, LILRB1, LPAR6, MET, GRIN1, PSMC3, TNFRSF10D, VCAM1, CEP250, MICA, CD8B, ACTN4, SNX3, PSMB9, PSMD7, ZAP70, SMC2, RPS27, CHERP, RPS15A, CTLA4, IFIT2, YAP1, RPLP2, RB1CC1, RFX5, PECAM1, HNRNPM, ARL1, CD86, TMEM33, SIAH1, ARPC5, EPS8L2, ARPC3, WAS, IRF7, SYVN1, SMAD4, RPN2, TRERF1, PICALM, H1-2, CD74, RUNX1, EXOSC4, XPO7, P4HB, PSMB6, PDS5B, SYK, HLA-DRA, CDKN1B, HLA-DQA2, LILRA3, SMC3, FOS, HSP90B1, SLC39A4, ANXA2, CD3E, ETS1, STAT1, CIITA, TAGLN2, PPP5C, ENO2, TLR2, NCAM1, TUBA3D, RPL8, PPP4C, FCGR3A, FYB1, DKC1, WNK1, EIF3D, SOS1, MS4A1, HLA-DPB1, PIK3CG, GFI1, S100A11, AGTRAP, TMEM51, NLRP1, CDK2, MSN, SIGLEC5, SOCS1, MRPS12, SOX6, RFWD3, EIF5A, PSMA2, MDM4, SELENON, NFKB2, RHOA, CHUK, PTPN11, WDHD1, ITGA4, IKBKB, GDI1, RABGAP1, HERC2, RPL10, PIP4K2C, TRIM21, RTN3, SIT1, SUCLG2, TPT1, DYNC1I1, SFXN1, PHF11, GOLGA2, HLA-A, MNDA, MCOLN3, ARPC1B, CLPP, PFN1, NSF, CSF3R, HFE, FGR, OAF, BAIAP2, TAF6, PRPF40B, ANKRD17, ELMO2, RPS6KA1, KITLG, INPP5D, APBB1IP, RPL26, EIF4A3, VAV1, TXNDC17, COG5, LARP1, RPLP1, RPL18A, ATM, CD244, LDHA, EXOC1, KLHL8, GFPT2, DIABLO, FGD2, ITGB1, RPGRIP1, EPS8L1, HBA2, PLAUR, POLR2B, ANXA11, DDT, FCGR1A, EPAS1, CD247, NUP62, IL4R, BMI1, MAP3K5, KIR2DL3, EGF, TRRAP, XPO1, POLR1G, CD2, CTTN, CREB1, COG3, SH3GL2, EZR, NCKAP1, CDC37, ATP1B3, RPAP3, PEX19, RUNX3, HLA-DMB, EIF6, CFLAR, PSMA5, UBE2K, SACM1L, THY1, CLIC4, HLA-DRB5, IPO9, ENO1, BRCA1, KIF2A, NDEL1, CD3D, STXBP4

Column: 41467_2021_27651_MOESM5_ESM.xlsx-Supplementary_Data_2-Unnamed_44
Caption: correlation of their expression level with the ESTIMATE immune infiltration score (absolute correlation ≥ 0.**2**)  Supplementary Data 2
Genes (668): SOCS3, CFTR, SIGLEC5, PDCD1, PYGL, DDB1, TGFA, PIK3CG, CSTF1, ATP2C1, UVRAG, VCP, FLNB, IFIT3, FGD2, NFKB2, TNFRSF1A, SQSTM1, PSMD8, IL2, IL12RB1, HOMER2, PLCB2, DLG4, IFIT1, EIF1B, CCND2, MAPK3, RFX5, ZAP70, PATZ1, HSPD1, OLA1, CEACAM21, FCGR3A, MIF, HLA-DMA, CAPZA2, TRAF1, OAF, PAK1, CD274, CCR7, ACTN1, GMPPB, TGFBR1, INPP5D, JAK1, FLNC, NT5E, CORO1C, ANXA2, SURF4, EGR1, DOK1, CD93, FOXP3, PPP2R1A, SKAP1, KPNA3, SCFD1, OCRL, SCCPDH, WAS, LGALS3, LYL1, CUL1, MNDA, TMED2, INTS5, PRMT5, HLA-B, ESR2, UBE2N, TLR9, VAV1, NOTCH1, SMARCA4, REL, NR3C1, FASN, EPS8, STIP1, H3C6, TUBB6, TAGLN2, PARP14, GBP1, PTPRCAP, CTSC, AHSA1, LARS1, A2M, CBL, CD1A, NTN1, PLS3, PHLDA3, ATG12, HINT1, BAIAP2, EFNB1, PAICS, TREM2, CD68, PTPRC, ANK2, HELLS, PFKP, ARPC2, UBC, ACTB, TUBA1B, IL12A, SOX2, ACACA, SPP1, PRKCD, IPO4, CD1B, PEBP1, ELMO2, IRF9, RPN2, STAT2, COG7, HLA-DRB5, AOC3, IFNAR2, B4GALT3, SPI1, CCR2, IGF2BP3, GATA2, HLA-F, ACO2, RARA, CARD11, KIT, TPM1, LMNA, CXCR4, IL7R, RNF213, CD8B, CUX1, F8, AXL, UPF1, ARHGDIA, GABRE, PIK3R2, SYK, CD44, GATA1, CHERP, KIF2A, EIF4A1, SOX6, CALR, TMEM33, CDKN1A, PPP3CA, DHX30, PRPF19, RASSF5, GAB2, PVRIG, YWHAQ, ANK1, TNFSF13B, MAP3K1, IKBKE, FCGRT, PTPN6, ARPC1B, NSF, TAP1, CD1C, KAT2A, FAS, FBXO22, APOE, BYSL, LYPD6, IRF8, AKT1, DDT, FYN, TFRC, GOLGA2, STAT1, NFKB1, KATNB1, CD74, HMOX1, CSF2RB, GLUL, CLIC4, MET, NF2, MLST8, PTPN22, ARRB2, TUBA1A, UBD, TTLL12, SCARB2, ATP1B1, VPS53, MTHFD1, GATA3, PRKAG1, CD244, MAP2K1, MR1, IQGAP1, CD3E, SGSM3, HLA-DPB1, TMED9, TPM3, FOS, CCT8, SEC23A, UBA1, PRDM1, GOLGA5, RBM14, PTGS2, LIMA1, RPL7A, CCR5, AP1S2, TBX21, COPZ1, CSF3R, GRK2, KLRC4, DAPP1, TP73, IRF5, VAV3, ESR1, WDR1, HLA-DPA1, CD8A, TFG, TRAT1, BCL6, POU2F2, HFE, NONO, PPP5C, MYL6, VDR, HLA-DRA, NOS2, SVIL, FARSA, KDR, HSPA4L, RAB11A, ELMO1, NETO2, RBPJ, FOLR1, NTRK1, MAPK14, NUBP2, CCT3, TAP2, TFE3, HDAC1, TLN1, SREBF2, AP1M2, SAR1B, CANX, ANXA1, PDIA6, JUP, TAF9, LILRB2, CCT7, MCM5, CD2, EPAS1, BTK, CD4, TTC28, SOCS1, CAMKK2, IFNG, TNIK, DOK2, KPNB1, VAV2, CLPP, MYCN, LRRK2, NFS1, VIM, ATP5F1B, ITPRIPL1, ANK3, TMEM51, STAT5A, DUSP3, LGALS3BP, HSP90B1, KCNMA1, PRKCQ, CSF1, LCK, PRKCA, RHPN2, HLA-G, GOT1, LGALS9, ACVR1, DPAGT1, GRK5, SERPINA1, SMURF1, IDO1, CSNK1E, DYNC2LI1, IMPDH2, IRF4, CAV1, TLR2, PRDX3, COL7A1, CISD2, SPINT2, SH3GLB1, TUBG1, PDGFRB, GDI1, KLRK1, FBXW7, WIPF3, RAB1B, H4C16, JAK3, USF1, SPTBN2, FYB1, WBP1, CIITA, CD247, IL9R, IFITM1, TUBA4A, CD9, TMED3, IFIT2, KCTD12, NFKBIA, SAMD9L, ENO2, CDH2, BRCA2, PECAM1, SMAD3, EIF4G1, NFATC2, VPS52, SLAMF1, CALD1, PIK3R1, IL10, LILRA3, GNAI2, TMEM17, CTLA4, NRG1, IL22RA1, INPPL1, PSAT1, IKZF1, YAP1, KCNJ8, FLNA, MAP1LC3B, ISG15, CTSS, P2RY12, EIF4B, UACA, CFLAR, CCNA1, CD82, LRRC59, CD3D, PTK2B, NFATC1, APEH, SCARA3, ARHGAP25, COPZ2, PSMB9, HLA-DOB, TRAF6, U2AF2, IRF2, IL3RA, SEC16A, LAT, SEC24C, SH3KBP1, B2M, LAIR1, ADAP2, SSR1, HSPA9, ELAVL1, TRIM27, HNRNPF, STAT3, ILK, VIPR1, PSMA8, SEC61A1, CLTCL1, COL14A1, ATP5F1A, SYVN1, NRBF2, CD79B, SRF, RBBP8, SND1, GLT8D2, PDCD1LG2, MCM6, TNFRSF1B, ARL1, CD55, LILRB1, FCGR1A, CD33, SIT1, CEP135, IRF1, DEK, PXN, CCR1, JAK2, ETS2, BCL2, ERAP1, CNIH3, IL2RA, FSCN1, IL2RB, STAT5B, EEF2, HLA-C, ARF1, RER1, CXCL10, KDELR1, ARV1, CD3G, CD5, IFI6, TOMM40, SPN, LCP2, PML, CTSD, TRIB3, KIR2DS4, RBL1, PGRMC1, FN1, ARPC5, YWHAE, MAPK7, SPTA1, AKT2, HSPE1, ATP1A3, YWHAH, PLCG2, STK4, ETS1, SYNJ1, STAT4, STRN4, LYN, DYNC1I1, HLA-DQB1, PIP5K1B, PPARG, LPAR6, POMGNT1, IFI16, CD160, HCK, NCKAP1L, PTGER3, STING1, ANAPC5, HLA-DQB2, GH1, CD1D, P4HB, CLU, EED, NME1-NME2, PFAS, FGR, BATF, AHCY, SLC25A1, TMED10, APEX1, ITGA8, HLA-DRB1, NUCLEOLIN, PREB, ACTN4, FASLG, NLE1, FLT3, MAX, TRIM21, FOXL1, GFPT1, PPIB, JUNB, ACTR3, FCGR2C, RIGI, TUFM, LGMN, SMARCC1, SREBF1, FKBP3, DDOST, HLA-DOA, RAP1A, GFPT2, GRAP2, GJA1, PLAUR, PDIA3, CCL19, NEDD4L, VCAM1, NCAM1, IL2RG, FHL1, THY1, PDIA4, GTF3C2, MCC, ANXA6, AKR1B1, HLA-DQA2, KLRC2, TUBGCP2, CD80, TNF, HLA-A, VWF, IGF1R, CCT2, WIPF1, DCTN4, SEC61B, SLC7A3, GFI1, AIFM1, MAZ, TAPBP, PSMB8, USHBP1, VPS54, KITLG, KLRD1, LILRA1, SCN2B, TYROBP, FLT1, BET1, PHF11, APBB1IP, RUNX3, CD59, TNFRSF10D, TRIP6, IGSF8, CD28, BIN2, LPAR1, NLRP1, COPA, FBXO25, FH, TLR3, DKC1, ARHGEF1, KDM1A, HLA-E, PIP4K2A, HLA-DQA1, ITK, TEK, BIN3, FGFR3, MS4A1, CD86, SERPINB4, KLRC1, PLEK, SOD2, SELENON, BATF2, ITGB1, FATE1, KCNA3, OSMR, MSN, TMEM223, AREG, CCDC8, HSPA5, PSMB5, ILF3, VCL, ARF6, ISLR, GOT2, PNP, EIF3I, POMC, TAF6L, RHOA, GNB1, OAS1, CD79A, ITGA4, SHC1, GANAB, RPL3, TRERF1, IL4R, PRKCZ, LGALS1, CTSZ, PAG1, HECW2, NDE1, MYH9, FCGR2A, CASP3, CEP152, IRF2BP1, KIR3DL1, RUNX1, KCNA6, IFITM3, SP100, SPTAN1

Column: 41467_2021_27651_MOESM5_ESM.xlsx-Supplementary_Data_2-Unnamed_46
Caption: correlation of their expression level with the ESTIMATE immune infiltration score (absolute correlation ≥ 0.**2**)  Supplementary Data 2
Genes (1112): PIK3CA, FYCO1, DCTN1, GSK3B, ULK2, EIF3B, IKZF1, MAP3K1, GCNT2, RPLP0, DDX51, WASF2, ISG15, ESD, SIRT1, BRCA1, NR1I2, HLA-DRB1, XRCC5, ESR1, TRAP1, SET, GRIN2B, DPAGT1, TRIM21, RAB14, ANXA1, RNGTT, CD4, EIF2AK3, ITK, TAP1, PNKD, PDHA1, COPZ1, DYNC2H1, HSP90AA1, POU5F1, TAF9, IL6ST, RPLP1, COPZ2, TCP1, CD28, NUP43, ATF7IP, IQGAP1, CD244, NUP85, NPM1, TLR9, PAXIP1, FGD2, EPHA7, PSMA5, CCT7, CCR2, GATA3, TNPO2, SOCS3, ATP5F1A, AP1M2, IL7R, TLR2, NOLC1, CENPA, ARRB1, PTGES3, KCNJ8, SF3B3, MAP3K7, DOCK1, KDM1A, TTC28, TARDBP, COPS5, PTGS2, EIF3D, GFAP, SLC7A3, U2AF2, CNIH3, CDCA8, PHB1, MPG, CLIC4, CPAP, CD2, PICALM, MED4, HNRNPAB, RPL37, TUBB6, UBA2, RAB5IF, RNF213, PHLDA3, RPL11, TAP2, NUDT5, STIM1, ZBTB16, CD63, ACVR1, STUB1, PPA1, STX5, DUSP3, IRAK1, CSF3R, AP1M1, CDC20, EIF3F, SPI1, NSDHL, CNIH2, XPO1, PABPC1, CA14, KCTD12, PTBP1, CIITA, TPP2, KHDRBS1, ATP1A1, MRPS12, ITPRIPL1, FASN, HLA-DPA1, CDC50A, IL4R, ELAVL1, MYO10, E2F1, SPTBN4, VARS1, H4C5, HEATR1, RPL26L1, RNPS1, PIP5K1C, CLIP1, EZH2, LCK, ITGB3BP, ERBB3, XPO6, CCR5, TMEM33, SERPINA1, HLA-F, IL2RA, RPL30, MR1, HBA1, DYNC1LI2, DYNC2LI1, AP1S2, PSMB2, KPNA2, HLA-A, JUP, PLCB2, ITFG1, PRKAR2A, MAZ, NDEL1, DCAF13, PGLS, IFIT1, CD3D, DKC1, CD74, MAGOH, JUNB, ILF3, GATA1, ANK1, GAB2, POMGNT1, NUF2, IFNAR2, VAPA, TGFBR1, CALM1, ACACA, GAPDH, RPN1, PSMA7, EXOSC4, ADARB1, STAT2, HNRNPA1, RPL38, NR2F2, CDC25C, GHR, TRAF2, BYSL, HTR6, TUBB2A, CAD, GTF3C2, PDIA2, IPO4, MSN, UBC, ATIC, HFE, ACADM, WASL, SYNCRIP, CBLB, HSD17B10, HMOX1, HSD3B7, RINT1, CCR7, SLC1A5, LYL1, TBCA, CEP152, CDK1, FOS, CD33, TEK, KAT2A, MCC, IL1R1, CD1D, EIF6, PIP4K2A, CCT5, HNRNPU, H2AX, AP2S1, SPP1, CCT3, SNCA, RPLP2, GRPEL1, WDR4, PRPF40A, IRF5, PIAS2, BTF3, NCAM1, HECW2, HLA-DRA, HLA-G, PHKG2, PPIA, RPL36A, AURKA, CYB5B, GTSE1, BANF1, GMPS, CRY1, JAK1, LILRB2, RFX5, FOXK2, STAT4, RPGRIP1, NRG1, TYROBP, PEX19, HSD17B12, SPTA1, XPO4, CHEK2, RDX, CDK5RAP3, MNDA, ENO1, S100A11, HNRNPA2B1, GLRA2, PEBP1, MAPK7, NLRP1, UTP15, ILK, CTSS, PRKCQ, LGR4, NONO, LMAN1, POLR1C, RPS20, HLA-B, PRKCZ, HNRNPA3, FYB1, STAM2, AHCY, RFWD3, RIGI, IDO1, TEC, FCGR2C, TRAPPC2, IFIT3, TXN, PTGER3, DDX55, AP2A2, UFSP2, SOD2, HSPE1, RAB5C, AOC3, CTSF, POLR1B, TLR3, SNX3, NSD2, KLRD1, PDGFRB, LARP1, MYB, RHOA, PSMD6, MYO5A, HLA-DQA1, TRMT112, THOC2, LILRA1, TRAT1, EIF5A, HOMER2, KIT, IRF2BP1, HSP90AB1, NUP93, RPS6KB2, LILRA3, SNRPA1, RPS18, PI4KA, CCT6A, RBBP7, SNRPA, DARS2, SNRPB2, P2RY12, XRCC3, VWF, SPTBN1, ABCE1, FGFR3, ATG4C, NUTF2, CTSZ, IL12RB1, NR3C1, PDCD11, EIF4E, OFD1, GRIA1, RPS4X, CHST8, LILRB1, HIVEP2, CTSD, RPS23, LRPPRC, CDK2, MRPS17, HSPA9, NRBF2, PLCG1, SLC25A1, LPAR6, RPL7, FCGR3A, SCARB1, FLT1, COPG2, GCC2, PRPF19, IFNAR1, PSMD12, PLAUR, NFKB1, POLR3K, IL2, ITGA8, TFDP1, CSNK2B, UFM1, LNPEP, TRAPPC9, RPL27, WIPF3, NME2, ITGA4, GRAP2, CEP135, STIP1, ERAP1, ETS2, EEF1D, KIF18A, CAV1, NCKAP1L, NEK9, PRPF4, SLAMF1, TRAPPC6B, ATP1A3, TMEFF1, RTN4, CD8B, PDCD6, NUDC, SUMO2, USHBP1, LRFN3, CPSF6, VDAC1, ACTN4, ATF2, RRM2, EDEM1, TUBA1C, SMAD2, RAB30, POLD1, CEP250, PRKACA, DDX18, RAP1A, RNASEH2A, STMN1, TNFSF13B, CDKN1A, NCBP1, COG8, TBX21, HLA-DQB2, CKAP5, TRIP11, MYO1C, SLC38A1, DYNC1I1, EIF3I, FAM241B, CD1C, UBD, HELLS, RBM28, CSF2RB, RPL35, XPOT, ANK2, TNF, MAPK8, PRKAA2, CTLA4, PIK3CG, SELENON, HLA-DMA, RGP1, USP10, PAICS, DIABLO, NUP37, ATR, NCK1, EPAS1, CD79A, NFKBIA, XRN1, SGTA, EPS8L3, TP53RK, RPSA, SAMD9L, SLC2A4, FLNC, POLR2D, EGFR, BCAR1, CIP2A, IFIT2, HNF1A, HRAS, MAD2L1, CD3G, CD68, STAT5A, RAC1, NAT10, SPINT2, TRIP13, NTRK1, NCAPG, SMURF2, RAB6B, BCL2, CSNK2A2, ECT2, WDR11, KIR2DL3, GSTK1, TNFRSF1B, KATNB1, ADRB2, PES1, RFC5, GLUL, BUB1, LNX1, RPL35A, TRAF6, NFKB2, TUBA3D, LAIR1, MRPL40, LARS1, UBE2N, AP1S1, ACTB, PSMD13, HNRNPK, BTNL8, PTPN6, SLC39A4, COPS4, VMA21, POLR2J, CFTR, CD1B, CCL19, PSPC1, HIF1A, PTEN, KDELR1, MCM3, PSMB1, EIF3M, KCNMA1, LSM7, RPL28, SIGLEC5, SPN, RPS8, RPL5, RPS21, EIF2S3, CREB1, ACTR1A, FANCI, POLR2F, PSMA1, IMPDH2, DISC1, OSMR, SUMO1, GMPPB, RCC1, RPS15, RUVBL1, GATA2, THADA, MCM6, PTK2B, ERGIC3, SGSM3, IL10, KCNA3, SCN2B, TRERF1, BCAR3, UVRAG, PDCD1, ALDOA, LDHA, CDC37, HNRNPD, IRS1, CD59, CD3E, EPS15, RPL19, ARHGEF4, DLG4, TLN1, GOT2, CCNB2, CFLAR, ACTN1, ATP6V1B2, IARS1, PSMB3, CDK5, FIRRM, WAS, HCRT, TMEM216, CCNB1, RPS19, FCGR2A, BUB1B, BATF2, HOXB8, UACA, FLT3, DHX35, MBP, PSMA2, NFATC2, CASP8, CACYBP, TMED10, TKT, LIFR, POLR1G, CXCR4, ATP12A, ISLR, PTPRCAP, ARHGAP25, WDR18, KIR2DL1, VCL, POLR2H, GNAI1, STAT5B, SVIL, HDAC1, OLA1, CCT4, TRAPPC6A, ZAP70, NCBP2, LAGE3, APOE, TECR, VCAM1, SAAL1, HLA-DRB5, CRK, ARF6, NASP, IFI16, FAM114A2, MET, CDK4, SMAD4, BOP1, VEGFA, CD38, ITM2B, IRF2, KLC1, SOS1, PPP4C, NUP107, SPTBN2, PACC1, RPL18, EXOC5, PAFAH1B1, MAPRE1, MCM2, THY1, EIF3H, RPS16, VIM, IGSF8, HLA-DQA2, SPTBN5, DDX11, EP300, AR, ATP6V1A, SCARB2, APTX, TREM2, RPL8, KIF14, UBE2I, CALM2, CNNM1, RRM1, KPNA5, PPP2CB, RPL36, UTP20, FTSJ1, SOCS2, PGRMC1, HSPA1B, CD5, PARP14, ATE1, STX16, SOX4, PIAS1, STK25, CCDC8, CCT2, ATXN1, CALD1, EIF1AX, PRKCE, TANK, TPM1, EPOR, TECPR1, UBE2V1, PRKAG2, AP1S3, H4C2, EPHB4, RANGAP1, TUBA4A, TMEM223, KRAS, IL9R, POLR2K, GNAI2, ARPC2, SCAP, PSME4, PIM1, SRPRB, RPL14, RFC3, LPAR1, CHERP, ITGB1, SEC31A, COL14A1, KIR3DL1, KBTBD7, CSE1L, E2F4, CHEK1, RPS2, RPS13, NUCLEOLIN, EXO1, ETS1, TUBG1, KDR, PIK3R2, SSRP1, TLX3, RCC2, POLR2I, CDC6, SCARA3, CTSC, HPRT1, CDC25A, PIK3R1, SP100, CCNA2, KLRC4, HLA-DMB, ELMO1, PDCD1LG2, ATL3, ANXA6, H1-2, PVRIG, HERPUD1, ARRB2, IL2RB, INTS7, IRF9, SMARCC1, LGMN, WDFY3, CREB3, SEC61B, BAG2, HLA-DPB1, KNTC1, PRDM1, TRIM27, LGALS9, TNFRSF1A, KITLG, CD274, NCK2, CD160, AURKB, RPS3, FGR, CCNA1, DDOST, LYN, AXL, IRF3, BCL6, STING1, STRAP, PRKAB2, CNTNAP3, AHCTF1, DSN1, HLA-DQB1, OBSL1, NFS1, EGF, A2M, CAMKK2, MAX, RPL22, GAB1, GABARAP, MCTS1, PPP1R16A, KCNA6, SGK1, STAT3, YWHAB, ANLN, IPO5, JAK2, GABARAPL1, PLK1, ESR2, SRF, MIF, IL5RA, APC, NTN1, RPL15, CDH2, ACAT2, PA2G4, FBXW11, MDH2, NOP56, LRRC40, ATAD3A, TUBA1A, JAK3, DNAJB1, PTK2, POU2F1, CD8A, RFXAP, AIFM1, DTL, STAT1, IFNGR1, PLEK, CD86, RPS27A, IL3RA, SOCS1, SIRT5, GRK2, RFC2, GRB2, ARCN1, POM121, KIR2DS4, CCR1, ASXL1, CDK7, WIPF1, PAG1, BIN2, KLRC1, RPL23A, MAPK13, SUMO3, TBCE, CSDE1, PTPRJ, SEC24D, STK24, STAG1, SEC24A, ATM, HBA2, BCAP31, PRMT1, IQCB1, VAMP4, RPL9, APBB1IP, MAPK8IP2, VAV1, DYNLRB1, RASSF5, HDAC2, FEN1, ATAD2, KLRK1, POMC, POU2F2, POLR2G, GRK5, CISD2, DPM2, NUBP2, VPS52, TRIB3, ATP1B1, BIRC5, GABRE, RPL6, NAALADL2, F8, GLT8D2, MYL6, LAT, GOLGA5, LCP2, AIMP1, HLA-DOA, SHMT2, CLIC1, MLST8, H4C4, IRF8, NAP1L1, CD247, GJA1, PSMA8, RPL21, LRRK2, LMNB1, SNAP29, CALU, CENPE, CSTF1, NLE1, EFTUD2, DARS1, RANBP1, RAB36, RPL4, RPS14, USP7, CD80, IFNG, PDCD5, AP1B1, PDIA4, CHUK, POLR2C, MCM7, SCFD1, FYN, RFC4, FOXM1, CSF1, TIRAP, TUFM, FBL, APPBP2, NEDD4L, RAE1, PREB, ENO2, REL, PLCG2, RPAP3, ELOC, KAT2B, PATZ1, SIAE, TRAF1, PECAM1, IRF1, MAPK1, FUS, SND1, PSMB9, AKR1B1, DOK2, SH3GL2, ATP2B2, BUB3, SNRPD1, RPS24, RPS11, FAS, RAD18, SFPQ, ATP6V1E1, SIN3A, YBX1, NAA15, RPL29, BLNK, RPL13, AHSA1, NFATC1, PSMB4, IRF4, DAPP1, RPA3, RPN2, BRCA2, NCKIPSD, RAB7A, IL22RA1, FBXO6, HLA-E, HLA-C, TOMM40, LCP1, RPL23, POLR1D, PIK3C3, CYFIP1, KIF2C, RPL27A, FASLG, OAT, FSCN1, RFXANK, RARS1, FLNA, SEC23A, FARSA, CORO1C, TMCO6, PYGL, TAGLN2, HCK, GFI1, TRIM28, PSMD14, CD1A, EFNB1, SYNJ1, DHX15, RPS17, FN1, ITGA6, CXCL10, KARS1, CSNK1E, PSAT1, ADAP2, TCF3, RPL12, FHL1, TSN, COPS6, RPS7, ST3GAL4, MAP3K5, CCT8, LIMA1, HLA-DOB, B2M, TRAPPC2L, RUNX3, GRIN1, CD82, TELO2, GH1, CD79B, MS4A1, CEACAM21, HGS, PTPRC, RPL7A, COPB1, PSMB7, UHRF1, FOXP3, TXNDC15, EPS8L2, PTPN22, EGR1, RUVBL2, SIT1, A4GNT, CLU, GFPT2, RPL31, RABGAP1, TIMM13, CHRNA9, HSF1, PRPF40B, LGALS1, STAU1, RAD23A, PCLAF, GBP1, SAR1A, SEC16B, BTK, RPL32, MYO19, RPL37A, RAN, SMARCA4, HSPD1, CD93, VSIG2, RPL24, MYH9, FCGR1A, HSPH1, SH3GLB1, BATF

Column: 41467_2021_27651_MOESM5_ESM.xlsx-Supplementary_Data_2-Unnamed_48
Caption: correlation of their expression level with the ESTIMATE immune infiltration score (absolute correlation ≥ 0.**2**)  Supplementary Data 2
Genes (944): PIP5K1A, SPINT2, YKT6, ZNF317, EXOC5, RDX, NCK1, CCNA1, PTPN6, CD86, TP53BP1, CD79A, CD3G, PTK2, PPARG, ATAD2, FUS, RPN1, COG1, PTPN22, POMC, PML, ADSS2, TGFA, CCR1, ARPC5, MYO5A, UBE3A, CD160, BRIP1, OBSL1, PSMC4, CCT3, USP22, KNTC1, CNTROB, CDK9, MCM3, LCK, RAC1, PIP4K2B, PSMA6, LYPD6, SEMA4F, CXCR4, PLEK, SLC1A5, ARHGDIA, CUL5, CAPRIN1, DNM2, KIF14, RASSF5, IGF1R, ACTB, SEC24B, ITGA8, AKR1B1, PDGFRB, TRAT1, FCGR3A, MSH2, IFNB1, PIAS4, LMNA, CD1D, NSD2, EPAS1, BARD1, IGHMBP2, AHCY, LGALS3BP, NEDD8, MAPK8, ITK, PDIA3, IARS2, ARRB2, SVIL, SMAD2, IFNGR2, ACACA, SUMO3, RGP1, ARHGEF1, FLOT1, KBTBD7, MAP1LC3B, ARHGEF4, TRAP1, CCR5, XPO6, CD3D, STAT4, SH3GL2, DCTN4, SQSTM1, PFN2, CSF1, BATF, CNTNAP3, MAP3K7, IRF9, HLA-DQB2, PLCG2, PSMC5, FASLG, VHL, VCL, IL1R1, PIM1, CNNM1, GATA3, ITM2B, PACC1, PFN1, SMC1A, SOS1, COPZ1, KARS1, SP100, FCGRT, TUBA3D, ARHGAP25, MPG, EIF4A2, PSMA1, UBA2, FAF2, RAD21, CCR2, ARFRP1, PSMD9, YY1, SIRT1, HLA-DPA1, PRKAA2, SPI1, MOV10, NUDT5, FYCO1, PHF11, TREX1, RPL28, ANXA2, DDX6, FHL1, CD1A, PARP2, UBE2D1, MRPS12, POLR2L, SKAP1, STK4, COPE, MKLN1, HLA-DRB5, CXCL10, HNRNPK, SEC13, KIR2DL3, TPR, PVRIG, CHEK1, MYO1C, KLRD1, CISD2, DDX3X, CTLA4, RPL7, TKT, SYNCRIP, DDX18, PFAS, CRKL, IPO5, PDIA2, VAV1, GMPPB, RPGRIP1, PDS5B, SOCS3, STUB1, TCP1, TNPO1, SPTBN2, WAS, JAK3, PTPRCAP, PRKN, NIPSNAP2, WDFY2, B2M, NUP205, SMC2, HLA-DQB1, GPR50, SMARCC1, IL2RB, PICALM, RAB1B, CD93, CKMT1A, SDF4, IFIT2, AR, CHD4, OCRL, AGTRAP, SNRNP200, IRF2, DAPP1, HTR6, GRPEL1, RB1CC1, PIAS1, TREM2, PPP4C, IRF7, TAF6L, KIF2A, TYROBP, PTCH1, TRAPPC1, XPO7, IRF4, CEP250, CALD1, OLA1, CD8A, TPM3, PAICS, SEC61B, RCN2, SP1, PES1, SIT1, DAD1, SIRT5, IKBKG, BCL10, DHX15, LILRA3, GFI1, GABARAPL1, WDR45, HDAC6, RER1, KLRC4, LILRB2, PSMD14, RRM1, RAB14, PTPN11, SEC23A, HUWE1, FGFR3, CLN3, ILF3, HCRT, PPIF, PFDN5, TCF3, GRAP2, CBR1, SMURF2, OAS1, LRRC40, VDR, BIN3, GRB2, PRKAR2A, TEC, CAND1, CD4, STXBP4, TRAPPC2L, LIMA1, PTK2B, HERC2, ANXA1, IDO1, RPS6KA1, SMAD4, STAT5A, CUL4B, HLA-DOB, CA14, BTK, ARPC3, AP2M1, MCC, LILRA1, PDS5A, PSMA5, CD59, SNX3, VPS45, PLAUR, TNF, CTNND1, HLA-DRA, ZNF207, UBE2D3, RBBP7, ANKRD17, RBBP4, SERPINA1, NCAM1, POLR2J, EIF6, CD74, CTNNB1, PECAM1, IQCB1, PRL, TMEM17, MSH6, KIR2DL1, STAG2, CD38, HNRNPH1, IFNAR1, PIK3C2A, STAT2, KATNB1, DHX30, CAD, EIF3H, AP1B1, IL7R, DOCK1, TRAF1, SLC39A11, RNGTT, APPBP2, SOX4, SF3B1, PSPC1, ERBB2, MAZ, KLRK1, EIF4B, AP1S2, BCAR3, DTL, HERPUD1, POLR1B, ATP5PB, TMED9, CD55, NEK4, CD1C, EZH2, NUP155, P4HB, IRS4, LGMN, TGFBR1, CTSC, USHBP1, TAPBP, TRAPPC2, SRF, ACTR1A, PXN, KHDRBS1, GRIN1, DYNC1I2, ADAP2, PPP1R16A, LILRB1, EPS15, LGALS9, EPRS1, MTNR1A, HSPA5, GOLGB1, ATE1, NUDC, PPP1CA, BCL2, FTSJ1, STAT1, CTSZ, CD5, FATE1, RXRB, CSF2RB, MNDA, KIR2DS4, FGD2, PRKCQ, TERF1, MYO19, SMC3, EGF, NLRP1, POM121, IL2RA, HLA-DOA, SPN, DOK2, TNRC6B, LRPPRC, ATP1B1, DOK1, ACADM, SIRT7, AXL, DISC1, MSN, MRE11, CD8B, FBXO6, GTF3C3, PTPRC, TAF5, MBP, TMEM171, PATZ1, GNB1, THY1, FASN, KIF5B, HMGCS1, RFC5, ATP2B2, E2F4, GLUL, SREBF2, CEP135, IFIT1, CENPE, VTI1A, LAIR1, PDCD1LG2, PRPF40B, NUP43, SH3GLB1, PSMA4, FCGR2A, CUL7, FLT3, HFE, NRBF2, CSNK1E, IRF8, EP300, IL4, GART, OTUB1, PDCD1, EIF5A, TLR2, CLIC1, EPHB4, HDAC4, RAB5C, NUP153, POLR2B, IFITM1, PRDM1, AFP, DHX35, ACTN1, OFD1, FLNA, SGK1, PPA1, SIGLEC5, RHOA, ANXA11, SRPRB, IPO9, RANBP2, ABL1, NT5E, TFE3, PSMB8, CREBBP, UNK, CD79B, PARP14, GTF2E2, RANBP9, NFKBIA, MCTS1, IL5RA, DDX11, IL3RA, TXN, IFITM3, THOC2, MAP3K1, THADA, NEDD4L, ACTR6, FLNC, SIAE, ATXN1, HLA-F, CSNK2A1, ATF2, TNFRSF14, STING1, SOD2, WDHD1, CEACAM21, VCAM1, CD2, IRF3, P2RY12, TTC28, IFIT3, CD63, ATP6V1E1, TMEFF1, FCGR2C, LAT, UBD, RIF1, PSMB6, PRKCE, APOE, PCGF2, KLHL8, IFI6, VIM, GTF2B, CD44, AHCTF1, CD28, GBP1, NUDT21, SUPT16H, TNPO2, TMEM115, RAB5IF, SOX6, SAMD9L, SUZ12, GNAI2, ARRB1, USP19, HRAS, EIF3D, SPTBN4, PPIA, TAP1, UPF1, AP2A2, ZDHHC17, NFKB1, INTS2, TRAPPC5, TNFRSF1A, RANGAP1, CDKN1B, FOXA1, LYPD3, MDM4, ARPC1B, UGGT1, TBP, PSMB9, PSMB1, HEATR6, IL12RB1, BIN2, CD244, INHBC, IMPDH2, JAK1, PGD, GSTK1, CEBPA, RPTOR, TIRAP, CCNE2, HMOX1, SYS1, DNAJC1, LPAR6, KCNA3, LARS1, WIPF1, MAPK13, ITGA4, FAM241B, VWF, NUP133, TPM1, FCGR1A, PRKCD, IL10, SLC7A3, CDC5L, TSC22D1, HNRNPR, OAF, YAP1, CAPZA1, POLR2G, KLRC2, INSR, IRF5, MCM6, PIK3C3, PNKD, SURF4, ABI1, CPAP, MAD1L1, AP2S1, CBL, NUP160, LGALS3, CIITA, RBPJ, PSMD13, TLR3, NPEPPS, GTF2I, GHR, COG6, HLA-DMB, KLHDC10, TEK, CD82, TLR9, ATP1B3, SOCS2, PAXIP1, TAF6, SSR4, UBE2V1, NDUFS1, AASDHPPT, HSPA4L, SCARB1, ERP29, ENO1, SMARCA4, TXNDC17, PSMA8, PEX19, MYCN, INPP5D, NFKB2, SPTA1, ATG4C, MAP3K5, PSMD8, HLA-DQA1, MATR3, ASXL1, ZNF146, TOP2B, RPGRIP1L, DOLK, PLCG1, NF1, IRF1, HEATR1, GHDC, XRN2, CHST8, RFX1, HNRNPUL1, RUNX1, STRN4, POLR2A, DTNBP1, SH3KBP1, IKBKE, ATF7IP, SLC2A4, PRKAB2, GLRA2, FABP5, COPG2, TRRAP, RBM14, BUB1B, ELAVL1, PDPK1, XRCC5, PNP, IL4R, PAK2, PGLS, RAB8A, HLA-DPB1, IL2RG, PSMC3, EXOC7, CDC73, GRK5, NCKAP1, PTPRJ, FOXK2, RB1, CD68, ZBTB20, SCAP, PTPN1, RPA1, IKZF1, TBX21, SIN3A, HDAC2, EDEM1, TAP2, INTS7, GATA1, CREB1, HLA-DQA2, CD80, CAPZA2, FGR, DPM2, PRKDC, HDAC5, BMI1, CD9, CFLAR, HLA-B, RIGI, MCM4, CSK, IKBKB, EIF3I, DARS1, ULK1, IFNGR1, DYNC1I1, CKMT1B, APC, TNPO3, DYNLL2, PAG1, GAB1, MRPL40, LYN, DYNC1LI2, TLE1, H4C11, H4C16, PSMC1, DDOST, IL9R, NR2F2, MS4A1, CKAP5, MAPK8IP2, RPN2, PSMB2, CLASP1, APBB1IP, HLA-C, CNIH2, RBX1, TMEM160, FBXW11, JUNB, LSM1, MCM2, HSD3B7, NONO, WASL, BCAP31, IFNG, XPO4, MAPK3, PSMC2, HNF1A, ZAP70, CD274, NXF1, CTSS, CUL3, IPO7, ANK3, SOCS1, PIP4K2A, EGFR, S100A11, NCKAP1L, KIR3DL1, EIF3L, SCN2B, PSMA3, HCK, TRAF2, DHX9, SAR1A, ATAD3A, PPIB, ERAP1, CARD11, PAN2, CD247, PSMD7, ELMO1, XPO1, KCTD12, SP3, STAG1, RNF213, CSTB, TRA2B, CALR, KPNA5, RFC3, BLNK, SYK, DDB1, WDR48, F5, CD3E, LCP1, NFATC1, CRY1, CCL19, NEK9, GABARAP, TNFRSF1B, GSK3B, TRIM28, EEF2, RPA3, SCARB2, IFI16, CHERP, GOSR1, HLA-DMA, IL2, INPPL1, SEC61A1, DCUN1D1, KPNB1, CLTA, SLAMF1, RAB7A, CFL1, ARPC4, GRK2, FYB1, CCR7, SOX2, TAGLN2, ATP6V1B2, LARP1, UBC, HNRNPU, TMEM51, SREBF1, TRIM21, CD33, VAC14, TRAPPC6A, EIF4A1, YBX1, CDK7, NTN1, CBLB, CD81, GFPT2, MR1, RABGAP1, LRRC59, DLG4, HLA-A, IRS1, LYL1, PPP5C, ATP6V1C1, PREB, RFXAP, PSMA2, SPTB, PIP4K2C, ETS1, COG3, USF1, SMARCE1, YWHAB, NPM1, HNRNPA3, HLA-E, KLRC1, USP7, PIAS2, HLA-DRB1, NME1-NME2, PSMB7, ARPC2, IFNAR2, MME, CHEK2, CPSF6, STX5, CSF3R, BATF2, TP53RK, CDK2, CASP3, CTSD, FOXP3, GOLIM4, UCHL5, LCP2, ARF6, TGOLN2, COPZ2, IRAK1, PLCB2, PSMA7, IRF2BP1, COG7, POU2F2, CD1B, CDC42, TNFSF13B, KAT2A, H3-4, MAX, ISG15, MAD2L2, AMBRA1, PIK3CG, PSMB3, EIF3A, HLA-G, DYNC2H1, TRAPPC3, TUBA1C, FKBP2, PYGL, FYN, SPP1, FBXO22, ULK2
